Paper: PMC13751593
Source: Rummagene, which extracts columns of genes from supplementary tables. Genes are given as human symbols even where the study used another organism, and not in the table's order.

Column: v1.xml-Table_2-Gene
Genes (47): ACTB, ALCAM, APCDD1, CD47, CD83, CNTN2, CORIN, CPE, EN1, EN2, FEZF1, FGF8, FOLR1, FOXA1, FOXA2, FOXG1, GAPDH, GBX2, GDF7, HOXA1, HOXA2, HOXA3, HOXB1, IRX3, LGI1, LHX2, LMX1A, LRTM1, NKX2-1, NKX6-1, OTX2, PAX5, PAX6, PAX7, PAX8, PDGFC, SERPINF1, SHH, SIX3, SIX6, SLC39A8, SOX10, TBR1, TFF3, TPBG, WNT1, WNT3A

Column: 41531_2026_1467_MOESM1_ESM.pdf-13-CNTN2
Genes (6): ALCAM, APCDD1, CNTN2, CORIN, FOLR1, LRTM1

Column: 41531_2026_1467_MOESM1_ESM.pdf-15-ALCAM_3SD_MFI
Genes (34): ALCAM, APCDD1, CD83, CNTN2, CORIN, CPE, EN1, EN2, FEZF1, FGF8, FOLR1, FOXA2, GBX2, GDF7, HOXA1, HOXA2, HOXA3, HOXB1, IRX3, LGI1, LRTM1, NKX2-1, NKX6-1, PAX5, PAX6, PAX7, PAX8, SIX3, SIX6, SLC39A8, SOX10, TPBG, WNT1, WNT3A
